Paper: PMC6192420
Gene lists read by software from the paper's tables and supplementary files (Rummagene). Names were converted to human gene symbols, whatever the organism studied; row order is not kept.

Column: fgene-09-00465.nxml--Candidate_genes
Caption: Table **1**  Genomic regions (2-Mb single nucleotide polymorphism (SNP)-windows) associated with milk fever incidenceCYP27A1CYP2J2-GCCAMK2A, ANXA6SNAI2PIM1
Genes (5): GC CYP27A1 CYP2J2 SNAI2 PIM1
